Gene lists read by software from the paper's tables and supplementary files (Rummagene). Names were converted to human gene symbols, whatever the organism studied; row order is not kept.

Genes (23): LAD1, CKAP2L, SELENOP, AGL, STAT1, S100P, FOS, CYP4F22, GSTM2, SRARP, HNMT, CEP55, CENPF, CIDEC, PIP, CDCA3, TUBA3D, PRC1, BIRC5, FHL2, KIF20A, E2F2, CRTAP
Column: wjon-14-406.nxml--Unnamed_0; wjon-14-406-s003.docx-0-Covariate
Caption: the Cox-PH model with recursive feature elimination to narrow down the nine best predictors (**Table 2**)  The Nine Genes Best Predictors Extracted From 23 Signature Genes Using the Cox-PH Model With Recursive Feature Elimination23 genesconstAGLBIRC5C1orf64CDCA3CENPFCEP55CIDECCKAP2LCRTAPCYP4F22E2F2FHL2FOSGSTM2HNMTKIF20ALAD1PIPPRC1S100PSEPP1STAT1TUBA3D13 genes12 genes11 genes10 genes9 genes

Genes (151): TPX2, RACGAP1, TCIM, AZGP1, GINS2, TAT, RPL21, TMEM26, IGFBP5, HJURP, CENPF, MYBPC1, PRC1, MELK, CCNA2, CCNB2, FEN1, UBE2C, LTF, SUSD3, OGN, STAT1, FCGBP, CDCA7, TSPAN3, CDC25B, KRT15, GLA, KIF20A, RPS25, CENPE, AGO2, FOS, CITED4, LAD1, AGL, MMP11, EFEMP1, HES6, AURKA, SERPINA11, SLC39A6, NFIX, GJA1, CDC20, ACKR1, C4B, FOSB, ASPM, CRTAP, DYRK2, PIP, LRIG1, LRP2, HNMT, DUSP1, PCLAF, SLC7A2, CYB5A, UBE2T, FHL2, CXCL12, DCN, CYBRD1, INAVA, BIRC5, ADH1A, FCER1A, CRIM1, STOM, ANG, HBB, ISG15, GSTM2, EPHX2, EXO1, MAPT, TRIP13, TROAP, TOP2A, REEP6, STC2, CX3CR1, KIFC1, NAT1, NEK2, GP2, MAOA, MGP, PMP22, TMEM101, TMEM132A, TTK, TSC22D1, ELOVL5, BUB1, MCM10, SFRP1, IFI44L, SIX4, CKAP2L, CDCA5, RASD1, UGT2B28, E2F2, KIF2C, CYP4F22, SCUBE2, CDCA3, VTCN1, TUBA3D, UBE2S, MX1, NUSAP1, NFKBIZ, PTTG1, CNKSR3, CGNL1, SERPINA1, GLRB, CLIC6, LYPD6, PTHLH, TPT1, ZWINT, SRARP, CBX2, CYP4X1, IER3, EGR1, S100P, SLC7A5, CAPN8, NCAPG, MCM2, FOXM1, POLQ, CEP55, PDZK1, CDC45, CDKN3, AURKB, CALML5, CIDEC, HBA2, CENPA, UGT2B11, SLC27A2, DIO1, CD151, SELENOP
Column: wjon-14-406-s002.docx-0-Unnamed_0
Caption: than 0.25 and adjusted P < 0.05 in distant recurrence and identified 155 genes (**Supplementary Material 2**)  155 differentially expressed genes with |log2-fold change| > 0.25 and P < 0.05 in distant recurrence of HR+ HER2- breast cancer. HR+: hormone receptor positive; HER2: human epidermal growth receptor 2  Click here for additional data file

Paper: PMC10588506
